Paper: PMC9189284
Gene lists read by software from the paper's tables and supplementary files (Rummagene). Names were converted to human gene symbols, whatever the organism studied; row order is not kept.

Column: Table1.XLSX-Sheet1-Feature
Caption: Click here for additional data file
Genes (1745): ANKRD1, HSD11B1, FKBP1A, FUS, LRRC19, TRAPPC1, CALML4, CD46, LRP10, ARPC2, ANG, SLC35B2, STC1, DBNDD1, SDF4, LAMB2, MT1F, SLC38A2, ME1, STK26, OLR1, DAP, OAZ2, DIO2, NOMO1, GFRA1, HEG1, TXNRD1, ADH1B, CEACAM5, DUOX2, ENPP1, CD36, MARCKS, KLKB1, SDR16C5, H3-3B, UBC, HNRNPA2B1, P4HA2, PDK4, FSCN1, AOX1, GPX7, S100A6, CFL1, WDR1, CIB2, AK8, PRSS23, PAPSS2, CDH6, PRR15L, NAT8, ID1, APOC1, CHP1, TRIM55, INSR, HLA-A, SNRPD2, CNDP2, CCDC80, CRP, SMARCC1, CA9, TSPO, ALCAM, PCBD1, LSM10, MEX3D, GLIPR2, PRKAR1A, SEC13, PERP, COQ8A, CADM1, CTSH, SLC17A9, KTN1, CMTM3, NDRG2, DOC2A, TUSC3, SEZ6L2, AGFG2, CAT, ANXA8, AGXT, BIRC5, RPL19, CAVIN3, RPL10, FAM114A1, ATP5F1B, ACOT12, ENPP5, GJB5, CCNI, LBH, SNX10, PLG, H2BC21, TMEM14B, EMC3, BMF, CFI, VDAC2, FGA, TM4SF1, RARRES2, KCNT2, CSAG2, PPA1, RPL32, PLEKHJ1, GJA5, AKR1B10, POLDIP2, ACMSD, IL1RAP, NUDT4, RAB11A, ARRDC4, ENSA, SLC6A1, CHD1L, ILF3, AGTR1, TFEC, MAGEA3, SMOC1, GSTA2, ECE1, SPTBN1, PIEZO1, DDC, ARL6IP5, ST6GAL1, KCNJ13, TGFBI, CPN1, THEM4, NUCLEOLIN, PCSK6, APOC2, F3, PNPLA2, RPS4Y1, SDCBP2, PRMT6, HAL, SDC1, CD164, CCL20, ST14, EPAS1, RPS4X, PGRMC2, SRP9, PRG4, CERCAM, RASSF4, MUC3A, POF1B, RPL41, HSPA9, MRPL34, RTP3, SLC25A39, AGR2, REG4, PCSK1N, UBA52, TMED9, CAMK2B, UGT1A4, LEPR, GGH, EGFL7, AGR3, LMO4, IL2RG, CCDC81, CCN1, ACOX3, ANGPTL8, MYO7B, ICAM1, RPL34, PHGR1, RFX6, RHOA, AMBP, UBXN10, HABP2, FGG, MT3, DCBLD1, TM4SF4, ELOB, HNF4A, HSD3B1, HSP90AA1, CHST9, DSTN, DDO, AIFM1, WSB1, TNFAIP3, SNX3, RPS8, AP2S1, COL5A1, COBLL1, MARVELD3, SAT1, H1-2, HNRNPDL, AFM, STAP2, CALB1, FGFR4, SHISA5, CCDC68, NREP, SLC17A3, NUDT19, GOLM1, CIRBP, RPS13, GBE1, UGT2A1, DST, HKDC1, PAQR5, ASGR2, FXYD3, SQSTM1, AHNAK, HTRA1, H4C8, SDHA, TACC2, C12orf56, ALDH1A1, TMSB10, CALM3, LUM, CYP3A4, FTH1, CYP3A7, TNS4, FOLH1, HAMP, PEBP1, TKT, RHOBTB3, GDI2, ADH1A, RPS24, C1R, CRYZ, BCL2L1, TNFAIP2, EMP3, HSPB8, APOL1, UQCRC2, RPLP0, PTN, ETNK2, NPNT, BIN1, GOT2, CACUL1, IER2, SELENOW, PAH, SLC2A3, DPYSL3, APOA4, ATP5F1A, GBP7, ZYX, PRCP, CLDN2, TPT1, SLC25A36, ATP6V0E1, RACK1, CGA, CFLAR, RPL31, CYP4F3, TALDO1, DUSP6, OBSL1, LIN28A, TMX2, RPL10A, BAAT, ANXA1, CDC37, GRN, KIF22, MT1H, PGAM1, GNPTG, MALL, APOL3, CTNNB1, NAPA, HSD17B2, ANXA11, TBX15, FBLIM1, CEBPD, UBR4, COPA, POTEF, CYP4A11, PLP2, VIL1, TGIF1, HSPD1, GDPD2, CRISPLD2, PCBP2, CDC50B, LECT2, GULP1, DKK1, ATN1, SLC22A1, NRCAM, EPB41L3, UGT2B4, CLIP4, COX7A1, LBP, ACSL1, EIF1AY, AKR1C2, EMC7, CAPN1, TMEM59, LLGL2, HMGA1, PCDH9, SERPINF2, PBXIP1, PIGR, CYP4F2, LARGE1, SLITRK6, FOS, ATG4B, BEX1, RASEF, SKIL, PGAP6, GRK3, SEMA3C, S100A16, MYL12B, HLA-DRB1, ANXA13, PHB1, CYSTM1, ZKSCAN1, RPL3, SPTSSB, RPL23A, NQO2, KCNJ8, ACSM5, USP22, RPL36A, CYP2C9, GORASP2, ROMO1, PLA2G4C, ST6GALNAC1, NKAIN4, RPL29, LIMCH1, UQCRC1, ABLIM3, DNAJC15, BNIP3L, MAP2K3, CAPZB, EIF2S3, GSTA1, ITLN2, LAMA3, NME4, APELA, CCDC50, ORM2, ARPP21, EEF1A1, ITIH2, UPK1B, ALPK2, FAM222B, AKR1C4, ID2, SUB1, LCP1, TRIM8, MDH1, ACTG1, HSPG2, ARMC6, TMEM205, SELENOT, GATA3, HSPB1, CAST, RAB10, MAP1LC3A, PLEKHB2, C5, SEMA5A, LAMC1, PDGFA, NFIB, BMPR2, GJB1, IGF1R, FSHR, BCAT1, CPT1A, DLK1, CAV1, CXCR4, PTPN5, FBXO32, ISYNA1, CCNG2, TRIM28, CHMP1B, RPL9, UBE2I, TMEM40, LSM4, F13B, ASPH, ADAM28, HIBADH, GATD3, FMO3, RPL6, PLPP1, PDE4B, C6orf62, MSLN, TSKU, TESC, KRT14, OTULINL, FAT1, RIDA, PRXL2A, DDAH1, GPR87, IDH1, NOG, SPON2, TIMP2, PLAAT4, MT1G, IGFBP2, SLC39A5, SAA4, HMGCL, VGLL3, SLC25A18, XRCC5, CACNA1A, OAF, BEX3, PPP1R14C, HSD17B6, GAL3ST1, VWA1, TMOD3, AKR1B1, PKIB, SPP2, SERPINB8, ACSL3, RHOG, PIK3R5, ACAT1, PSMD10, SERPINA3, PTMA, ALPL, CXADR, CTSE, HADHA, GNRH2, MACROH2A1, BHMT2, PRR13, IGF2, PLAAT3, AKAP9, HTATIP2, RPS27A, ITGB1, TMEM176B, TNNT1, SUMO1, CPTP, STMN1, IDS, FOXH1, ANKRD55, MYO1A, COL3A1, PACS1, KDELR1, SLC7A8, HNRNPC, DECR1, JTB, ALG3, SMAD9, CREB3L1, PGC, VILL, TFAP2C, TXNDC17, CPM, YIF1A, BAIAP2, ATP5PB, NT5E, KMO, TPM3, C4BPA, IL6ST, NECTIN4, SMOX, CDKN2B, EPO, RPL37A, NPC1L1, IAH1, CBR1, CREG1, GOLM2, TBX3, BNIP3, KCNJ16, KRT6A, SFPQ, LIPA, APLP1, VCAN, RPS7, EPS8L2, RPL12, HMGCS1, FBN2, KRT18, GSTK1, FLNB, FABP7, AXL, ABCA1, CFHR1, EREG, MIDN, YIF1B, HPN, POTEE, SPINT2, GNG5, SLC40A1, GNAI2, NDUFB11, ACAA2, SEC24C, CFHR3, SLC38A4, CYP2E1, TFF2, CYP2C18, SYAP1, DAO, RPSA, TMBIM6, NEB, TMEM9B, PLAT, SLC25A3, TMEM219, AVPR1A, RPS11, LPCAT3, THNSL2, HNRNPH1, PMEPA1, ITGAV, HAND2, TRIM29, ENO2, ERVH48-1, MYH14, NAALAD2, F9, MYEF2, F2, CYP4A22, TRIM22, PPA2, BSG, PRSS51, GPR108, KDM6B, ITGA2, NEDD9, TMEM256, RPL21, RRBP1, NMI, TSPYL1, RPS29, PPP1CA, BASP1, RBP4, MUC5B, ZFHX4, PLEC, LAMTOR1, HACD2, PLOD2, SELENON, GNB1, ACSL4, RPS20, COL18A1, SON, ATP5MC1, COCH, SERPINA7, BMP1, C8G, MAGEA12, C12orf75, RPS6, BTNL3, PRMT1, WNT5A, NNT, ATP5MF, BATF, ERO1A, GCNT3, TRPM8, RDH16, CXCL14, TTC36, F2RL1, OTX2, ACADL, SSR1, MBNL3, TM7SF3, RPL26, RNF128, IFRD2, EEF2, MT1M, RABAC1, EGFR, A2M, LITAF, RPL5, KRT8, ATP6V1F, LMF2, PSAP, YIPF3, TMEM176A, H3-3A, RPL36, H1-0, HCFC1R1, EPB41L1, EDN1, DYNLT5, ANXA5, GUCA2B, SERPINC1, CFC1, ADAM15, PDLIM1, TMCO1, H2AZ1, RPS19, P4HB, ABCA2, SLC25A47, TMBIM1, ANXA6, CALU, A2ML1, TOMM20, UPB1, TSTD1, FGB, LGI4, RPL27A, B2M, TPM4, COXFA4L3, PDLIM7, SRD5A2, MPZL3, PDRG1, TUBA1A, PLOD1, SULT2A1, SLC44A2, OS9, SEMA7A, FLT1, CLGN, CYP2C8, UACA, TM7SF2, RBBP7, RPLP1, EFEMP1, ACADM, SERINC2, GJB3, SALL4, TTR, AK2, GMNN, MAP1B, HMGCS2, ELOVL5, DGAT1, CEBPZOS, PDE3A, GUK1, PGK1, COL4A2, ATP6AP1, ABAT, PNRC2, ELAPOR2, MUC13, FURIN, MYL12A, RPS15A, DKK3, COQ9, CYB5R3, AR, HIF1A, CREB3L2, SERINC3, MGST1, TACSTD2, LIMS2, GPC3, EZR, APOC3, RAB1A, TFAP2A, RPL4, ZG16, ATP5MC3, ABCB4, OSBPL3, DAPP1, ABCB1, GLS, ALDOB, CLDN4, LAMB3, COXFA4L2, CCDC141, RPL39, RPS27, SERPINB7, NQO1, PIPOX, EMC10, ARF1, RCL1, GATA5, SRSF3, GYPC, CYP2B6, PCCA, IL32, BCAS1, RASSF3, CP, DMKN, CDH2, RNF10, HMGN1, CLU, GJA1, VNN2, TCEAL3, CDX2, PFKL, EDIL3, ENC1, HAS2, APOA5, SUCLG1, DPYS, CES1, CCND2, FBXW5, DDX3Y, RPL11, ZFP36L1, WLS, PIEZO2, CTNND1, CRABP2, LIPH, IGFALS, NCOA7, RPL18, ANXA2, TSPAN1, CTSL, CTPS1, SLC13A5, CALM1, ZFY, IGFBP3, NDUFAB1, ELF3, AP2A2, PEMT, ANKRD9, AGT, COPB2, FMOD, EHF, LDHD, C1S, SERPINA11, BPTF, AMN, MAPK3, IL18R1, PRNP, KLF7, TMT1A, SERPINF1, CD81, GSTP1, ALDH2, UGT2B7, MXRA8, LAD1, PPIA, PSG5, CST3, TRO, FAH, THRSP, VMP1, TAGLN2, LAMP2, DPP4, ITM2C, SAA1, USH1C, CA2, CHLSN, DUSP10, CRYM, SNX17, NR1H4, IGFBP4, CREB3L3, PPL, TNFRSF21, ATP5MC2, LRRC1, ETFB, SERPINB2, ATP1B1, CST2, PABPC1, PANK1, CRIM1, HLA-DRB5, KNG1, HPX, EPS8, GNB2, PRSS22, ADAM9, CRYL1, AQP7, TSPAN4, CKAP4, AADAC, EFNA5, COL1A2, TRNP1, SULT1B1, PON3, RAC2, ANXA4, TINAG, RPS12, GPSM2, RAB17, RPS3A, RPS5, DPY30, MAOA, ARPC1A, ACADVL, SERPING1, GAPDH, OLFML3, C8A, SHMT1, EPPK1, FCGRT, KRT24, CYP4F12, PARM1, NICOL1, KDELR3, RPL38, RAB5C, GRB14, HNRNPM, LMNB1, MMP14, PRSS8, MYH9, LRRK1, ACTB, DSP, PPARGC1A, TGM2, SPAG4, MARCKSL1, KYNU, SLC26A3, VSNL1, PROM1, TMEM123, CALM2, NHERF2, XRCC6, PLA1A, DTNA, PCBP1, C4BPB, SDHB, CD302, PLS3, PALMD, SLC10A1, GATA6, LCN2, GC, GALNT6, PLA2G2A, ATP5PF, JUP, RTL8C, ALDOA, FMO5, CAMK2N1, STRIT1, DSC3, DCTN1, CSTB, ATF5, APOE, STRAP, LRP1, GPC4, CD24, MASP2, C5orf58, PAWR, CEACAM6, TINAGL1, COL6A1, SMIM22, CTSC, FXYD2, HLA-B, GADD45A, ACAA1, CTSF, AFP, MFAP5, WSB2, ADD3, CDH17, SET, ETFA, LYPD3, GTF3A, HNRNPK, LAMB1, PHPT1, ACE2, FSTL1, CKB, CD63, ZC3H7B, ENO1, VTN, SCARB1, ID4, CD14, ALDH8A1, C1QBP, CYP8B1, LAMA5, MOXD1, MAN2B1, RPL15, HNRNPF, RPL27, CD151, MTUS1, PSMB2, MYL9, BHLHE40, GPX1, TFPI, ANPEP, IGF2BP1, AEBP1, SLCO1B1, TTPA, CDKN2A, PGM1, RAB25, BTG1, RBMX, TAT, VSIG2, TMEM98, ITGB6, PRDX2, NDUFS5, CPVL, EPN1, HEPH, LRG1, SLC3A2, MAGEA8, ART4, TMSB4X, SLC25A4, RRM2B, ALB, ANP32A, EPS8L3, APOL2, MUC17, APLP2, TYRO3, GM2A, ARPC1B, PON1, GSTA4, TFF1, ASS1, RPL13, UQCRFS1, FBP1, PLA2G1B, SLC25A24, DMAC2, RHOC, SOX4, DCXR, RPL35A, HLA-DQB1, ERGIC3, HGD, STARD10, CYB5R1, RAB3B, OCIAD2, FETUB, ISCA1, SYNPO, MYO1C, TNFRSF10B, DUSP9, DYNLT3, GBA3, NRP1, ANO1, CD59, CST6, UGT1A6, GALNT1, PDHB, GPRC5A, SUMF2, GATM, MOB1A, SFRP1, AOC1, YPEL5, APOH, TMED3, FLNA, TACC1, TCTN3, TFRC, RPS23, MDK, PIN1, CCND1, RPS15, LCN15, TMEM179B, CXXC5, BEX4, MRPS15, M6PR, ATP2B2, PLXNB2, STOM, SRRM1, CXCL16, THSD4, MDH2, CYP2S1, ADGRG6, MPC1, THBS1, TMEM141, NASP, ADI1, SPINT1, LGALS3, JUNB, MGLL, NFIC, ODC1, JUND, CFHR5, SNRPB, RPL24, KLF5, SELENOP, ECI2, CNN3, FKBP11, FN1, APP, SLC38A3, PGLYRP2, PFKP, PAM, CDH10, VNN1, ALPP, MAT1A, PRDX3, PXDN, FUCA2, SEPTIN2, FABP2, ITIH3, PODN, RPL35, C9, FBN1, ITGA5, SERPINH1, VAMP8, GOT1, WASF2, KRT17, PCDH7, GREM2, SEC31A, LTBR, RPL28, HAO2, LSR, CAVIN1, HAND1, PLCD3, MGAT3, S100A13, EIF4G2, MT1E, EMP1, UGDH, GBF1, RAB34, SALL1, DDOST, CLDN1, ATP1B3, GNMT, CPXM1, TGOLN2, ANKRD35, CLTB, MPZL2, SLC43A3, COL17A1, GUCY2C, TTC3, OTC, CYBA, NFE2L2, ESRP1, KRT5, CYP1A1, ZBTB7A, COX4I1, SLC18B1, SHC1, RPN2, NIBAN2, LGALS1, PRRC2C, RDH10, TIMM17A, ALDH3A2, NR5A2, CTSB, ENO3, PTGR1, CSRP1, HPGD, BRI3, ATP6V0B, MPZL1, FTL, GNAS, UBE2E3, WFDC2, PGD, RND3, HPD, CD109, FREM2, LDOC1, CNDP1, CPB2, UGP2, COL4A5, BST2, HEXB, AMDHD1, RNF167, CTSD, RANBP1, AQP9, SH3BGRL3, C8B, SERF2, APOB, MR1, CPS1, SI, RPS3, TPM1, MUC1, HAVCR1, SULT1A1, TMEM200A, GLS2, TYW3, CDKN1A, DMGDH, S100P, AHR, LOC389831, CTTN, CAPG, EIF3L, SCGN, SDS, KCNJ15, LMNA, RAB11FIP1, MAGEA6, LDHB, F11, HP1BP3, PHIP, SCEL, YWHAB, CSPP1, GLUL, LAMP1, NFKBIZ, CYP4F22, HMGN2, C3, GLYATL1, SLC15A1, SLC7A2, UQCRQ, S100A10, ATP6V1G1, DUOX1, TENM3, NUCKS1, IFITM3, CYP4V2, SCPEP1, ACO1, ARL4C, ACO2, ADAM19, SORT1, MAGED2, RAB42, FZD5, PPP2CA, PROC, HPR, FOLR1, PON2, FKBP10, MPC2, RBBP4, PRDX1, YWHAQ, SYNGR2, WDR54, DSG3, MFSD6, TGFBR2, ABCC2, CYC1, RBM8A, ECHDC3, KLF6, DCBLD2, DEFB1, SFXN3, RABL6, TFF3, LAPTM4B, MCRIP1, SRP14, CXCL8, CHCHD2, TPM2, KDELR2, S100A11, FABP1, CYB5A, PHLDA3, LRATD1, SLC39A8, CSAG1, RPL18A, GPX2, IFIT2, LIFR, G6PC1, SEMA3B, JUN, CYP2J2, VEPH1, RAB5IF, MORF4L2, TSPAN3, CLDN7, USB1, PPP1R14A, SOD1, KRT7, CES2, TMEM9, FDFT1, PLD3, GDA, ECHS1, RTN4, MMP24OS, ORM1, HSPA4, ANGPTL3, TIMP1, APCS, SFN, FBLN5, CAPNS1, NAP1L1, HAO1, CDC42, SCCPDH, CBX6, TMEM140, PTGFR, HES1, SARAF, TP53I3, YIPF2, PTP4A1, TNFRSF12A, ITPRID2, PSMB5, GPRC5C, EGR1, SUCLG2, MARK2, TM6SF2, NABP1, PLCB3, HP, CTSA, SRRM2, ARLN, CST1, GGT1, SPSB4, POLR2A, EOMES, KRT75, MYL6, SLC25A1, HGFAC, SULF2, USP9Y, CD40, SERPINB9, ZNF883, TAX1BP3, PROS1, TFR2, TF, PCK1, CA12, TM9SF3, IFT27, RHOU, CAV2, SCUBE2, OST4, SHMT2, ATP6V1E1, COL4A1, ITIH1, NCCRP1, CDX1, CAPN2, PGAP4, CDHR2, RAMP1, RPL22, ARG1, TXN, CYP3A5, TMEM164, TUFM, NDUFV1, EFNB2, IRAG2, HJV, PROM2, C19orf33, AHSG, FXYD5, RPL8, GP2, TLN1, MRS2, MACC1, LDHA, PDE6D, ANXA3, KRT19, POTEI, GPI, REEP6, TRABD2B, PHYH, DDX5, LRRFIP1, NNMT, DPP7, AKR7A3, PFN1, PZP, NR0B2, RPL37, SERPIND1, KCNN4, EPHX1, ERCC6, BCAP31, BICC1, RBM3, LAPTM4A, IGF1, ABRACL, INS-IGF2, TMEM45A, RAB26, UQCRH, RPS21, QSOX1, IGFBP1, UBE2E2, ENTPD5, DHRS7, ESYT1, KRTCAP3, GSTM4, RNF149, LRIG3, VGLL1, SNRPE, AKR1C1, SRSF5, SLC1A2, EPCAM, SERPINA1, PPDPF, FLNC, EPGN, ZBED2, ARID3A, PPP1R16A, ERRFI1, NBDY, HSPE1, KCND3, OPN3, PEG10, APOA1, GYS2, DNMT3A, MAF, SLIRP, EIF4G1, SPARC, GPAM, MAT2A, RPL14, NRP2, MCRIP2, ERBB4, IDH2, RPLP2, GLB1, TH, FGFR3, TTYH3, HRG, ADH1C, TSPAN8, MALRD1, PIGT, CLPTM1, NAA50, POR, SLC26A2, RPL23, PAPSS1, AKR1C3, JPT1, PLAC8, GSN, TPI1, C6, SPINK1, BCKDK, TMA7, KLF10, RPL13A, UBL5, GNA11, DNPH1, PF4, IFITM2, LEPROT, FSTL3, GPX8, KIF5C, CFH, DNASE1, PTGES, B3GALT5, CDO1, SGCB, MT2A, SCUBE1, POLR2L, UBE2L6, RMND5A, TCEAL8, REEP5, GHITM, SELENOM, F10, HSF1, SLC7A7, RPL22L1, SOD3, YWHAZ, PTMS, BACE2, UBE2H, ODAPH, MT1X, TAGLN, CYB561A3, VDAC1, APOF, EIF5A, L1TD1, SRSF1, CLIC3, SLC5A3, F12, LAMC2, TUBB2B, NR6A1, CYP4F11, RTN3, LEAP2, SF3B1, HNRNPA1, TMC6, MUC16, PIK3AP1, VCP, IQGAP1, MSMO1, AP2M1, HADHB, PKM, NDUFS2, GLMP, ACSM2B, AZGP1, ARHGDIB, GPX3, RPS14, MEP1A, CLDN6, AHCYL2, IGF2BP2, GABRP, SLIT2, MOGAT3, RPN1, AP1S1, SAA2, GCGR, GRAMD1C, CHPF, ATP5F1D, SLC17A1, BLVRA, CAPRIN2, FGL1, HNMT, MGAT4B, H2AC6, APOBEC3C, SIRAL2, PDZK1IP1, GABRB3, TMEM45B, GANAB, AIG1, DCTN2, SDCBP, PNMT, MFGE8, SACK1A, AREG, CRIPTO, RPL7, S100A14, FOLR3, PRDX6, CCKBR, CNBP, RDX, SLCO1B3, ATP1A1, SLC22A7, ACSM2A, APOA2, PLXDC2, MAGED1, DDX1, TNFRSF10C, ASRGL1, AP1M2, TTC39C, CPE, H4C9, RITA1, VAT1, RAN, CMBL, COLEC11, CHID1, H4C3, PCOLCE2, CFHR4, HMGB1, ITGA3, EDF1, POLR2E, INAVA, PYGL, PSPH, EIF5, PLIN2, RNF130, RPS2, EIF5AL1, MTERF4, CPN2

Column: Table1.XLSX-Sheet1-Gene_symbol
Caption: Click here for additional data file
Genes (1757): PIPOX, CPN1, HAO2, GJB1, KIF5C, CPE, KLF6, KRT7, PLEKHB2, CSNK2B, GBF1, RPL23, TRIM28, SCEL, RAB3B, MASP2, OLR1, NAT8, PPP2CA, RASSF3, RHOA, C1S, CD302, SRD5A2, POLR2L, LIPH, ENSA, POTEE, C6, LPCAT3, SAT1, RRM2B, RPL3, FGL1, LCP1, CERCAM, EIF1AY, RND3, USB1, CCDC81, BAAT, RPL32, IL32, DCTN2, LAMA5, FN1, EMP3, DNMT3A, NAPA, ALPP, RPS13, HSD11B1, CST2, CFB, CFI, PTN, PACS1, TIMP1, RPS5, SF3B1, BCKDK, CHLSN, ITGA2, ANO1, TLN1, ZBTB7A, BACE2, DPYSL3, AP2A2, SLC22A1, FGFR4, SLC1A2, MBNL3, MACC1, ATP5MC2, VMP1, EPPK1, LCN2, IGFBP1, CFLAR, MT3, TMEM45A, CLDN4, OSBPL3, CDKN1A, GREM2, KCNJ16, LRP10, GPX7, OS9, TMEM59, ADH1B, PLAAT4, PLOD1, RPL38, SLC25A18, RITA1, CYP4F3, GABRB3, GPC4, CAMK2B, TFAP2A, ELAPOR2, CFHR1, BCAT1, LITAF, TSPYL1, POR, F13B, TXNRD1, HNRNPF, RPLP2, TMEM98, GJA5, ATF5, MAGED2, SFXN3, SALL1, LAD1, ABCB1, VIL1, CD151, ARPC2, CEBPD, UBR4, SLC22A7, RDH10, PGM1, TCTN3, GLS2, ZYX, GRB14, RHOBTB3, SDC1, PRSS51, CPTP, TFR2, UGDH, SYNGR2, CAPZB, TACC1, TM4SF4, MRS2, TFEC, AZGP1, ATP5F1A, KMO, CHD1L, GSTA4, MAOA, GNPTG, USP9Y, PAWR, GATD3, SULT1B1, ATP6V0E1, ETFA, KDM6B, C4BPB, PGC, GPX8, MSLN, WDR54, SLC7A2, GRAMD1C, CXXC5, PLXNB2, ELF3, ATP6V1E1, SIRAL2, RPL7, EPS8, RPL18, USP22, CREB3L3, NICOL1, SCCPDH, PPARGC1A, UGP2, ID4, RAN, SLC43A3, DNAJC15, RAB25, TFPI, CHPF, CA12, SELENOP, SNRPE, RPS2, SERINC2, HMGA1, GBA3, COL18A1, ALDOA, RPL10, ITLN2, IFITM2, APLP1, GSTK1, RPN2, RPS8, ANXA2, UGT2B15, GPX3, ID2, RDH16, MUC3A, KYNU, MPZL2, SERPINA3, BMF, MARCKSL1, PTGFR, PRSS23, CFHR3, ME1, MMP14, RPS20, IGFALS, PAQR5, APELA, EFNB2, SLC39A5, GNB2, CYP8B1, FCGRT, PDE6D, MOXD1, BTG1, RPL23A, NR1H4, HJV, MGAT4B, TSPAN3, VCP, EZR, ZBED2, DIO2, MPZL1, CDH6, SFPQ, FKBP1A, CD36, SHMT2, COXFA4L2, RPS19, CCND1, APOA5, GNAI2, CDH10, HMGCS2, PPA1, MTERF4, SNX3, BCL2L1, PEBP1, MYO1A, ACSL1, MPC1, ALPL, NIBAN2, FOLH1, NUCLEOLIN, AMDHD1, MCRIP2, AMBP, DNPH1, RAB26, MT-ND6, SLC25A39, RCL1, ATP6V0B, F2, TFF2, NR6A1, PGAP4, GCGR, FTH1, RTL8C, SEC31A, ST6GALNAC1, GJB5, TPT1, SCARB1, RPL36A, PCBD1, CCDC50, PALMD, PRKAR1A, FDFT1, ACOX3, SERINC3, AKR1C3, FLNC, TRIM8, PSAP, SMOC1, MT1G, AHSG, PLS3, PZP, ERO1A, BATF, SERPINB7, PERP, FREM2, S100A16, MDH1, ATP5MC3, COBLL1, H1-2, C19orf33, TPM4, P4HB, MDH2, AEBP1, SEMA7A, MPZL3, UBC, CD40, ACAA2, SERPINC1, MAGEA3, FKBP11, AXL, CYP4F2, PGRMC2, MAGEA8, ABCB4, CEBPZOS, CCN1, SELENOW, SLC3A2, ERBB4, ITIH2, GORASP2, SPARC, MFSD6, PRMT1, ITGA5, DPP4, HAVCR1, IL18R1, ASGR2, STC1, CLGN, KLF10, AVPR1A, NMI, ARID3A, TALDO1, PDRG1, STRIT1, MAGED1, EDF1, CD59, WDR1, EDN1, UBE2L6, TRO, LGALS3, FXYD5, CREB3L1, SHC1, ANKRD1, FMOD, IGF2, LECT2, DSP, SRSF5, RDX, CD63, ARG1, NCCRP1, ORM1, CAVIN3, TACSTD2, SERPINB9, CYP2C9, IFT27, AADAC, PLOD2, ENC1, AREG, LUM, MUC1, BEX3, MEX3D, NRP2, FZD5, HMGN1, LAMP1, PDLIM1, NEDD9, TTC36, SEC24C, FGG, RPL24, GPI, NABP1, CYP4A11, TYW3, EMP1, COPB2, SEMA3B, ETFB, HRG, AOX1, HMGN2, COX4I1, MSMO1, GJA1, LAMB3, SRRM1, DYNLT5, COXFA4L3, DDO, CAST, GSTA2, MPC2, SLC25A47, ID1, ATN1, RPS6, PRSS22, PLAC8, IGF2BP1, ESRP1, ZFY, RPS12, PPP1R16A, EIF3L, IFIT2, PHIP, MUC5B, TXNDC17, CPVL, SCUBE2, MGAT3, NBL1, EIF5AL1, TMEM123, BMP1, TMEM45B, RBBP4, FAM222B, SEMA5A, TMEM176A, EFNA5, RTN4, TSTD1, TP53I3, MYO1C, CBX6, BST2, RPL22, PDGFA, H3-3A, EGFR, NPNT, DKK1, CAT, ERVH48-1, ENTPD5, CCDC141, CTSC, TYRO3, SLC13A5, VAMP8, PON3, GM2A, TNFRSF21, ACADVL, GSN, GBP7, B2M, TNFAIP2, CHCHD2, EGFL7, KRT19, SLC39A8, FBXW5, DUSP6, PGK1, CYP3A4, MRPL34, WFDC2, PROS1, REEP5, PDLIM7, TM9SF3, FBP1, RPL13A, PTMS, PFKL, MAT1A, CNDP1, ECE1, YWHAQ, CSAG1, ARLN, MR1, NDUFS5, CLU, LLGL2, RAB1A, KCNJ15, TMED9, OLFML3, CD46, TMEM219, ABLIM3, SLC35B2, ASPH, CST1, CYB5R3, PDZK1IP1, GANAB, AK8, SORT1, MGLL, ITGA3, DUOX2, NUDT4, DMAC2, TMEM205, LGALS1, ACSM5, CLDN6, ATP1B3, TMSB4X, GALNT6, H2AZ1, CRYL1, CAV2, INAVA, EPN1, CIRBP, LIMCH1, RACK1, PFN1, UBE2H, PHLDA3, ACOT12, GAL3ST1, IDH1, MAP1LC3A, AGFG2, FAH, RPL28, SDS, CLDN7, CPM, THBS1, BNIP3L, UQCRC1, GABRP, PODN, TAGLN, MT1H, H2BC21, SNX10, PIK3AP1, SACK1A, USH1C, SRP14, UBE2E2, PMEPA1, MT-ND5, C1R, SERPINF2, SCUBE1, KDELR3, CCND2, HPN, SRP9, CD164, DPYS, EPGN, MT1X, PKM, APOA4, APLP2, VGLL3, PHPT1, C8G, YIF1B, TRIM22, APOL1, CFHR4, CKB, ADGRG6, JPT1, PTGR1, SQSTM1, RAC2, POTEF, PCSK1N, C3, SLC38A4, HACD2, BPTF, ENO1, STRAP, EPS8L3, CCNG2, SSR1, HMGCS1, TF, TPM2, ALG3, ABCC2, NQO2, ARPP21, CPT1A, RNF10, CPB2, PXDN, LDHA, CTSH, GPX1, ODAPH, SLCO1B1, PPP1R14A, MT2A, CDKN2A, RPL37, SAA2, CEACAM5, LARGE1, CTTN, GPR108, EEF2, TPM3, BTNL3, TSPAN1, ABCA2, MYEF2, ARRDC4, THEM4, CPS1, XRCC6, GYPC, UGT2A1, FABP7, SOD2, HSPG2, CIB2, RPN1, PIEZO2, RPL35A, C9, GOT2, LMNA, RIDA, REEP6, SLC25A24, AKR7A3, CYP4F11, IER2, ALDOB, PCOLCE2, ELOVL5, CALM1, TMEM200A, ILF3, TMC6, GPC3, LBP, PPA2, CDX2, MALL, PDK4, IGFBP4, SLCO1B3, BHMT2, LMO4, S100A13, NAP1L1, PROM1, HSPA9, SRSF3, DAO, TUSC3, PAM, GDA, HLA-DQB1, FMO5, SEZ6L2, CBR1, OAZ2, CTSE, MAT2A, CXCL16, SLC26A3, EPB41L1, APOC3, GNG5, YWHAB, LBH, GSTP1, FAM114A1, DDX1, CD14, APP, CRP, UQCRQ, RBM8A, BIN1, HLA-B, HGFAC, LRRFIP1, EIF2S3, PCSK6, AGR3, CLIC3, COX7A1, CYP4F12, OST4, GLS, ATP5PF, KRT14, CCDC68, PDHB, MARCKS, MT-CO2, INSR, TH, PAH, GATA5, RPS7, HNRNPH1, EREG, CACUL1, SDCBP2, OBSL1, DECR1, AKR1C2, EMC7, JUP, HMGB1, TMBIM6, AIG1, TESC, FXYD2, DSC3, AMN, THRSP, PFKP, RPSA, LMNB1, RPL10A, CHST9, PLPP1, APOL3, NDUFV1, YPEL5, AQP9, HSPD1, LSR, TRIM29, CTSB, TUBB2B, PRXL2A, SMOX, CTNND1, ACSM2B, NOG, HLA-DRB5, NNT, MXRA8, COL17A1, TACC2, SYAP1, RPL8, SPINT2, DDX5, PPP1R14C, APOH, GGT1, UGT1A6, MACROH2A1, TMEM40, SPTSSB, MT-ND3, RPS3A, CHP1, RPLP1, ZFHX4, SPON2, COLEC11, RPL27, NECTIN4, FGA, CHMP1B, GHITM, FBN1, TNNT1, PLA2G1B, KRT75, ACAT1, ITM2C, NAALAD2, VWA1, CDH2, ST14, CXCL8, APOA1, GPX2, AGR2, SLC10A1, CSTB, FUS, KTN1, TTPA, THSD4, GC, CNDP2, MT-CYB, BCAS1, ECI2, AOC1, ADH1C, HNMT, HAND2, DNASE1, PTP4A1, PCDH9, BCAP31, PRNP, DCXR, ALDH1A1, MAN2B1, NDUFB11, PROM2, HABP2, KRT8, TRIM55, COL1A2, RPS29, CYP2E1, ACADM, CLDN2, LRRC1, UQCRH, MDK, LDHB, HMGCL, C6orf62, MT-CO3, SERPINH1, KCNT2, NQO1, SUMO1, CDC50B, ARL6IP5, SULF2, PLIN2, ITGB1, PSMD10, ZKSCAN1, NREP, CLIP4, IFITM3, QSOX1, TENM3, TMOD3, GLB1, LDOC1, CYBA, CA9, PSMB5, HAND1, CTPS1, KIF22, KLF5, LRRK1, SUCLG1, PRDX3, ANXA5, LIMS2, GPR87, FOXH1, MCRIP1, TKT, PSMB2, CES1, AGT, AHNAK, ARPC1A, TGOLN2, RNF149, C8A, ACTG1, S100A10, PNRC2, HIF1A, TSPAN4, SEC13, PDE4B, SULT1A1, APOL2, GNRH2, RAB17, SUMF2, GSTM4, ACSL4, TCEAL3, PRR13, MYL9, GP2, NEB, RBMX, PIGT, RPL27A, APOC2, COL4A1, GADD45A, BEX1, RNF130, RARRES2, ZG16, HADHB, BNIP3, PLXDC2, LRRC19, PRDX2, PARM1, PRDX1, PABPC1, PLAAT3, SERPING1, HSPA4, CYP4F22, PTMA, SERF2, CAPG, RTP3, AGXT, EOMES, LRP1, AQP7, NFKBIZ, TMBIM1, AP1M2, TMED3, RPL6, NAA50, EMC3, NRCAM, RASEF, RPL34, RAMP1, PAPSS1, ATP2B2, ACAA1, STOM, SLC5A3, MAP2K3, CD24, CYP2C8, CTSL, ATP6AP1, CRABP2, AKR1C4, HLA-DRB1, CTSF, ANG, LAMC2, HPGD, SDF4, GYS2, MUC17, CES2, DCBLD1, SAA4, GOLM2, MOGAT3, SMAD9, ATP5F1D, PIN1, GDPD2, CAPNS1, CYP4V2, JUN, GBE1, KRTCAP3, PRDX6, SLC7A8, S100A14, PCBP1, LEPROT, TAT, WNT5A, TFRC, NFE2L2, SLITRK6, TINAG, RHOU, ANXA4, DDOST, RPS23, UPB1, MRPS15, CAPN1, ROMO1, CALU, UGT2B7, ARHGDIB, FKBP10, GATA3, SKIL, RPS24, TNFRSF10C, KRT5, PON1, IQGAP1, NKAIN4, AFP, COQ8A, POF1B, SYNPO, EEF1A1, APOB, SCGN, SRRM2, TGFBI, PRG4, RPL21, MFGE8, SOD1, FOLR1, ABAT, IGF1, SNX17, ADAM28, HSD17B6, VAT1, HEXB, ARF1, HNF4A, SDHA, BICC1, CYB5R1, APOE, CYC1, FXYD3, FSTL3, NOMO1, SAA1, LAMA3, UGT2B4, GNAS, WLS, PSPH, ACMSD, TM7SF2, VCAN, SCPEP1, DUSP10, LRG1, ASS1, GATM, KRT24, H4C1, ACO1, CD81, TTYH3, SERPIND1, NR0B2, TRNP1, MT-CO1, MARVELD3, LAMB2, PCCA, VSIG2, DCTN1, DST, PHB1, PLEKHJ1, GJB3, MYH14, F11, CD109, TMA7, GNMT, LYPD3, UBXN10, SFRP1, CDH17, EPO, HAL, SUB1, TMEM176B, LRATD1, EIF5, MUC16, TBX15, NPC1L1, HNRNPA1, ALDH8A1, PBXIP1, GOT1, GNA11, ANXA3, VDAC1, NT5E, ECHDC3, SI, PIGR, VDAC2, CDX1, CFHR5, RAB11FIP1, RPL14, CYSTM1, ADAM19, ITGB6, RAB34, DAPP1, YIPF3, HEG1, EIF4G1, OTX2, SLC38A2, PYGL, PLA1A, RPS4X, DEFB1, BEX4, HADHA, CSAG2, RPL31, COL6A1, ZFP36L1, TUFM, LCN15, SELENOM, HSPB8, CST6, L1TD1, EPHX1, ENO2, GNB1, CAMK2N1, ANGPTL3, LTBR, BIRC5, RPL39, HSD3B1, RPL18A, TGM2, HNRNPK, LRIG3, FOLR3, RPS15A, SFN, CREB3L2, ATP5MC1, RPL41, UPK1B, APOC1, LAMC1, OCIAD2, NUCKS1, LAMP2, GAPDH, PRRC2C, AHR, RPLP0, CXCL14, ANKRD35, PGAP6, CCL20, NCOA7, MT1F, G6PC1, ALPK2, IGFBP3, TFF3, CGA, GPRC5A, S100A6, CNN3, IL6ST, IDS, SNRPD2, ERCC6, RPS11, SERPINA11, ARL4C, ENPP1, PLEC, RPL22L1, CPXM1, SLC40A1, CACNA1A, H2AC6, AIFM1, WSB1, RANBP1, HKDC1, SMIM22, NME4, RPL29, IAH1, GUCA2B, ADD3, FSCN1, COL4A2, IGFBP2, STMN1, DSG3, TTC3, DDAH1, TNS4, P4HA2, ITIH1, SGCB, CDHR2, DDX3Y, C5orf58, MARK2, TSPO, SLC44A2, APCS, TMEM256, RFLNA, SPAG4, OTC, DCBLD2, PLA2G4C, HSD17B2, PHYH, DSTN, KCNN4, CPN2, CYP2S1, TRAPPC1, CRYZ, PCDH7, GPSM2, TM7SF3, FMO3, RAB10, RPL37A, RPL13, ACO2, RPS21, ISYNA1, PTGES, PPP1CA, RABAC1, GOLM1, NDUFAB1, PANK1, NFIC, TMEM140, BSG, A2M, LIPA, KDELR1, CTSD, CCNI, VNN1, CRYM, RPS15, ABCA1, MAPK3, DDC, SDCBP, APOBEC3C, MIDN, MUC13, SNRPB, RPL36, ANXA13, APOF, UBL5, TMEM9, NUDT19, ANPEP, EGR1, ATP5PB, SLC17A1, ANXA11, RRBP1, F9, RPL5, MOB1A, TXN, HEPH, FETUB, TMEM14B, SLC18B1, PHGR1, AKR1B1, GRK3, VSNL1, BAIAP2, OPN3, MYH9, MTUS1, PRR15L, HNRNPM, INS-IGF2, LAPTM4B, FABP2, HSPB1, IRAG2, SUCLG2, BASP1, ACSM2A, XRCC5, GPRC5C, SLC38A3, BHLHE40, LGI4, PLG, ARPC1B, TPI1, SERPINB8, TTC39C, HNRNPC, ITGAV, KRT17, TMT1A, CLPTM1, MT-ND1, VEPH1, DPY30, F2RL1, GFRA1, ATP5MF, UBA52, HGD, MAGEA6, JUNB, RPS27, FLNB, VILL, MAP1B, GLIPR2, FBXO32, PGAM1, EMC10, CHID1, STAP2, APOA2, SARAF, MAF, PPDPF, RPL35, HAO1, JTB, CYP2J2, BRI3, PLCB3, RPL12, SDHB, RBP4, GGH, DYNLT3, LEAP2, PON2, HES1, OAF, CA2, LDHD, ODC1, HPD, RAB5IF, CFH, LAMB1, PAPSS2, COL3A1, UBE2I, MYL12B, CDKN2B, POTEI, AKAP9, GSTA1, ERGIC3, ALDH2, SMARCC1, CALB1, C1QBP, CLDN1, ITPRID2, HSF1, CFL1, DUSP9, PEMT, SHISA5, HP1BP3, AR, KLKB1, DLK1, FAT1, CXADR, POLR2A, ECHS1, PRCP, CRIPTO, NNMT, HSP90AA1, A2ML1, ENPP5, SOD3, IDH2, SLIRP, ADI1, CCDC80, LAPTM4A, YIPF2, EIF5A, PTPN5, NR5A2, YIF1A, LMF2, ADAM15, RABL6, ITIH3, TAX1BP3, CYP2D6, ESYT1, PKIB, MFAP5, GPAM, CYP2C18, ORM2, RPS4Y1, LSM4, MORF4L2, CAVIN1, DOC2A, FABP1, NHERF2, TMCO1, RPL4, DGAT1, MMP24OS, PF4, DMGDH, GLMP, SEMA3C, DHRS7, ATP1B1, GUK1, ACE2, TSPAN8, PGD, CYP4A22, BMPR2, ANKRD55, RNF167, S100A11, PCBP2, SLC2A3, PEG10, TMX2, FGFR3, DMKN, PPIA, SLC17A9, MALRD1, HCFC1R1, RPS14, CYP3A5, CADM1, TPM1, GLUL, SET, ISCA1, IGF2BP2, HLA-A, CYP2B6, HIBADH, FLT1, TSKU, IGF1R, AHCYL2, TUBA1A, HTATIP2, RAB42, PLA2G2A, MT-ATP6, AGTR1, SLC7A7, RMND5A, TM6SF2, CYP3A7, ATP5F1B, DBNDD1, RPL9, ACADL, ALB, ANGPTL8, ANXA8, CST3, SALL4, COCH, SEPTIN2, TRPM8, TUBB, B3GALT5, TMSB10, GMNN, RPL19, ELOB, PIK3R5, PGLYRP2, HTRA1, CYB561A3, PRSS8, PLP2, HP, JUND, NDUFS2, PROC, GDI2, ALCAM, GCNT3, PRMT6, AK2, ATP6V1F, ATG4B, ENO3, TFF1, CRIM1, CYP1A1, CEACAM6, PLD3, TM4SF1, KNG1, CLTB, NASP, TBX3, UBE2E3, MT-ND4L, TIMP2, CAPRIN2, NRP1, AP2M1, CXCR4, FTL, FSHR, HLA-C, AKR1B10, HNRNPDL, KRT18, KLF7, RPL11, SDR16C5, LIFR, POLR2E, RPL15, EPS8L2, ATP6V1G1, C12orf56, ETNK2, FLNA, ASRGL1, SLC25A3, RAB11A, FURIN, SERPINB2, REG4, THNSL2, AFM, SH3BGRL3, EIF4G2, CYB5A, SLC17A3, LEPR, STK26, IL1RAP, ANKRD9, CP, PCK1, GULP1, UACA, COQ9, HPR, RAB5C, AKR1C1, ST6GAL1, F3, EDIL3, SPP2, RASSF4, KCNJ8, CMBL, POLDIP2, CMTM3, ADH1A, ZC3H7B, CDC37, RHOC, SLIT2, MGST1, SELENOT, TMEM9B, F12, PNPLA2, SLC15A1, HPX, GRN, PNMT, DUOX1, SHMT1, C8B, YWHAZ, RBBP7, TCEAL8, WASF2, RHOG, HSPE1, COPA, FSTL1, NFIB, SLC25A36, TGFBR2, VGLL1, ALDH3A2, GLYATL1, SON, KCNJ13, COL4A5, CRISPLD2, ERRFI1, FGB, RPS27A, F10, SPINT1, SPTBN1, GALNT1, VTN, AP2S1, DTNA, ATP1A1, MT-ND4, CTSA, HAS2, LAMTOR1, EPCAM, TMEM179B, MYO7B, UQCRFS1, SPSB4, TGIF1, EPB41L3, TTR, OTULINL, MYL12A, DPP7, TRABD2B, RBM3, ACTB, TAGLN2, PDE3A, TOMM20, EFEMP1, MEP1A, TINAGL1, FBLN5, PSG5, PLCD3, SLC25A1, GUCY2C, SERPINA1, SERPINA7, C4BPA, CAV1, CSRP1, EHF, DAP, ANP32A, HAMP, IL2RG, KCND3, CSPP1, SRSF1, M6PR, RPL26, HNRNPA2B1, NBDY, SERPINF1, VNN2, UQCRC2, UGT1A4, SPINK1, WSB2, RPS3, FUCA2, SLC26A2, LIN28A, CFC1, CDO1, SULT2A1, ADAM9, TFAP2C, MYL6, SLC6A1, COL5A1, STARD10, CDC42, MT1E, SOX4, C5, ANXA1, H1-0, ACSL3, ICAM1, CTNNB1, ARMC6, PIEZO1, LSM10, KRT6A, TMEM164, FBN2, CREG1, S100P, PPL, CALML4, ANXA6, FBLIM1, CAPN2, TIMM17A, NDRG2, MT1M, CKAP4, MAGEA12, SELENON, GATA6, EPAS1, BLVRA, ABRACL, KDELR2, TNFAIP3, RTN3, RNF128, GTF3A, TNFRSF12A, RFX6, ART4, DKK3, FOS, CNBP, SLC25A4, AP1S1, TMEM141, TNFRSF10B, CCKBR, IFRD2, PLAT

Column: fbioe-10-916309.nxml--Ensembl_ID
Caption: genes with high ranks in the list for detailed analysis, which are listed in **Table 3**  Important genes yielded by Boruta and mRMR methodsTMSB10CD147/BSGTMEM176BPPIACD63
Genes (5): BSG, CD63, TMEM176B, TMSB10, PPIA
